Paper: PMC11469874
Gene lists read by software from the paper's tables and supplementary files (Rummagene). Names were converted to human gene symbols, whatever the organism studied; row order is not kept.

Column: txd-10-e1705-s001.pdf-6-RPL7
Genes (63): TLE5 MAP2K2 ANXA1 MT1H DDX5 H4C6 RPN1 RPL18A FXYD2 RPS27A RPS3 ARHGDIB HLA-A RPS6 ADA2 TAGLN2 ACTA2 S100A11 ELOB MAL RPS24 FXYD5 C1S FKBP1A RPL36A RPL31 RPS9 EVI2B RAP2B HLA-E H3C13 SLC3A2 ITGB1 TMBIM6 CXCL14 IL6ST USP17L17 CD4 SKP1 APOC1 ALDH2 ATP1A1 GIMAP4 RPS11 HLA-F SERINC1 FCGR2C RPL37A HMGA1 POSTN SAT1 PNRC1 SRRM2 H4C12 COL4A2 ITGAL SPI1 TYROBP ALDOA CST3 PKM YBX1 CAPG

Column: txd-10-e1705-s001.pdf-7-AQP2
Genes (63): S100A9 CALM2 MMP7 RPS20 RNASE1 IFI30 COX6A1 EEF1B2 HLA-DPB1 RPSA CLTC SORL1 SPDYE16 RACK1 SPTAN1 IRF1 RPL30 MT1E MZT2B TGM2 NPNT MYL12B DEFB1 PIGR TMC8 H3C4 H2AC19 KLF2 EMCN AHNAK RPL27 ATP5MF NDNF H1-4 RPS8 SH3BGRL3 H2AC11 PPIA RPL32 GAGE10 MT1X SPDYE5 LYZ TPP1 GPNMB CLU RPL13A SPOCK2 ZC3H7A RPL27A TPM4 C1R TJP1 CCL2 PPDPF LAMP1 CD81 LENG8 TUBA1C LGALS1 USP17L12 RPL19 RPL34

Column: txd-10-e1705-s001.pdf-12-HLA-DRA
Genes (54): HMGN1 GNAI2 LAPTM5 CTSH RPL39 CCL19 PTBP3 RPS12 DCN HNRNPDL B2M ACSM2B ARL6IP5 FCF1 RAB7A HCLS1 ZNF140 RPL4 NAT1 LCN2 IFITM3 PRMT8 RPS18 CLIC1 HMGB1 TSPY1 CORO1A CFL1 SDHC RPL7A SOD2 A2M GPX3 ITGAV ADGRF5 PCBP2 COX6B1 CLEC3B H1-2 CRIP1 RPL35A NPC2 NPM1 LUM RPS25 RPL18 DDX17 RPS14 RPS23 C1QB HSD11B2 CXCR4 IL32 LDHB

Column: txd-10-e1705-s001.pdf-13-Target_name
Genes (40): RPS11 PTBP3 IFITM3 RPL13 B2M UBA52 NPC2 CTSB H2BC5 NUP98 RPP38 ZFP36L1 ZFX PPDPF RPS21 CLU EEF1G HLA-E H4C12 MT1G PLAAT4 FKBP5 RPL4 IL32 STAT1 C4B FTH1 PIGR RPS4X TAPBP TGM2 WFDC2 RPLP2 RPLP1 RPL37A LGALS3 SOD2 HLA-C ADAM15 RPS25

Column: txd-10-e1705-s001.pdf-14-S100A11
Genes (42): H2AC19 RPS18 DOK4 P2RY6 APOL1 GSTP1 STARD7 RNF139 MCL1 TUBB CAPG TXNIP GAGE10 RPS9 RPS14 RPS5 ELK4 RACK1 UXT ARHGAP9 ARF1 SUPT7L PIN1 RPL31 EIF3I RPL10A RPL37 RPS17 ADAR M6PR RPS29 MZT2B DIAPH1 MT2A UQCR10 S100A6 SLC25A19 CPSF1 RPL38 ZFP36 MPP1 BST2

Column: txd-10-e1705-s001.pdf-15-PNRC1
Genes (24): RPS28 RPL24 TMEM63A CTNNB1 RNASEH2B FGD3 FKBP1A ATP5MC2 RPL26 SEPTIN9 C12orf75 KLHL9 PSME1 H2AC6 RPL11 ALDH2 HNRNPF ATP6V1F TNFRSF21 CD81 CAPZB ACTR2 CCDC92 OST4

Column: txd-10-e1705-s001.pdf-16-Target_name
Genes (46): C4B FKBP5 UBA52 TAPBP MTMR1 MCL1 SLC20A1 RPS9 ZFX OSBPL7 RPS28 EMG1 RPL37A RPS17 IFITM3 PALM2AKAP2 PIN1 RPL18 C12orf75 WFDC2 H2AC6 CAPZB LGALS3 SH3BGRL FTH1 EEF1G RPL31 H2AC19 RPS21 RER1 EIF3I UQCR10 M6PR RPL13 CLU H2BC5 PIGR S100A11 RPS4X H4C12 S100A6 SEPTIN9 PPDPF NUP98 SERPING1 APOL1

Column: txd-10-e1705-s001.pdf-17-PKM
Genes (49): STAT6 DGKQ ELK4 RAB7A MYL12A OAZ1 RBL2 NPC2 DAG1 RPS16 PARVB GSTP1 FBXW5 RPL29 IL32 ADAR NR2C2 IL6ST GSDMD PNRC1 LTA4H SYNPO ITGB1 LENG8 ANXA5 IGFBP7 FKBP1A ARF1 LDHA JAK1 CTSB CAMK2G PTMA ARPC4 ASXL2 TMEM219 RPL24 CCNI HNRNPDL ADAM15 RPS6 GABARAP EIF4G3 MYH9 PPP1R9B EIF1 TACSTD2 RPL15 TLN1

Column: txd-10-e1705-s001.pdf-18-OST4
Genes (49): H1-2 MBP ILF3 SH3GLB1 LITAF ATP6V0C CD63 DDX5 TSPAN7 RPL6 CSTB MBD2 EIF4A1 P2RY6 COL6A1 SRPRA RPS7 HYCC1 CALM2 FGD3 LAMP1 PFDN5 FAU SNAP23 CALM3 YWHAZ CPM STARD7 RNF130 RBM38 PRKCD TRIP12 TRIM8 BBLN IRF9 C6orf62 NME2 CPVL KLHL9 CTSD TOMM6 CD46 GSTK1 ERGIC1 ALDOA KDM5C DIAPH1 RPL9 GAGE10

Column: txd-10-e1705-s001.pdf-19-CTNNB1
Genes (25): EEIG1 ZNF207 PTMS PCBP2 RBM4 PRNP CNOT9 ARPC1A TMEM175 RNASEK ATPAF1 ARIH1 RNF216 RPL17 CEBPD LSM6 CLIC1 SELENOM IGFBP4 S100A10 SRP9 SKP1 EEF1D EIF3H TENT2

Column: txd-10-e1705-s001.pdf-20-gene
Genes (40): SUPT7L RPS5 MZT2B ARHGAP9 RACK1 PTBP3 RPL4 RPS14 CAPG B2M RPS11 MT2A RPS18 CPSF1 ZFP36 BST2 RPL37 RPS29 RPL26 HLA-E SOD2 RPP38 ZFP36L1 MT1G HLA-C STAT1 RPL10A RPS25 RNF139 RPLP1 MPP1 RPL38 DOK4 UXT TGM2 RPLP2 TUBB SLC25A19 PLAAT4 TXNIP

Column: txd-10-e1705-s001.pdf-21-RNASEH2B
Genes (11): TMEM63A CCDC92 ATP6V1F CD81 ALDH2 HNRNPF ACTR2 RPL11 ATP5MC2 PSME1 TNFRSF21
